Paper: PMC10599764
Gene lists read by software from the paper's tables and supplementary files (Rummagene). Names were converted to human gene symbols, whatever the organism studied; row order is not kept.

Column: aging-15-205088-s003.xlsx-Sheet1-Supplementary_Table_2_Overlapping_genes_between_the_low-stromal-score_and_low-immune-score_groups_of_ATRX-wt_glioma_tissues
Caption: high-immune-score groups of ATRX-wt glioma tissues, we found 136 upregulated and 26 downregulated genes (**Supplementary Table 2**)
Genes (20): DGKK EIF4E1B G6PC2 GLP1R GPR6 HTR1A HTR3B KIF12 KRT31 LHX5 MCHR2 MYOD1 NDST4 NYAP2 OR4N4 PROKR2 SYT10 TMC3 XKR7 ZNF99

Column: aging-15-205088-s003.xlsx-Sheet1-Unnamed_1
Caption: high-immune-score groups of ATRX-wt glioma tissues, we found 136 upregulated and 26 downregulated genes (**Supplementary Table 2**)
Genes (128): ADAMDEC1 ADGRE1 APCDD1L AREG C1orf87 C6orf15 CASP5 CATSPER1 CCL20 CCR2 CD1C CD2 CD3D CD3G CD40LG CD70 CD80 CEACAM4 CFAP107 CFAP144 CHRNA9 CLEC12A CLEC5A CMKLR2 COXFA4L3 CPA6 CST6 CSTA CXCL10 CXCR3 CXCR6 DEFA1B DMBX1 DYNLT4 ELF5 EOMES FBXO39 FPR2 GALNT5 GATA4 GPR141 GPR18 GZMA GZMH GZMK H2BC9 HLA-DQB2 HMGA2 HOATZ HOXA1 HOXA2 HOXA3 HOXA4 HOXA5 HOXA6 HOXA7 HOXA9 HOXB13 HOXB3 HOXB4 HOXB5 HOXB6 HOXB8 HOXB9 HOXC10 HOXC11 HOXC13 HOXC5 HOXC6 HOXC8 HOXC9 HOXD10 HOXD11 HOXD13 HPD HTRA4 IBSP ICOS IDO1 IL10 IL2RA ITK KLHDC7A KLRB1 KRT75 KRT80 LILRA5 LIMS3 LRRC15 LTF LY9 MAP1LC3C MCEMP1 MMP1 MMP7 MYBPH NKX2-5 OR51E1 OTP PAX3 PI3 PLA2G2A PLEK2 PLEKHS1 POSTN PTPN22 PYHIN1 SAA1 SAA2 SERPINA5 SERPINB2 SIRPG SIT1 SKAP1 SLAMF1 SLAMF9 SPAG17 TMEM150B TNFSF12 TNFSF14 TREM1 TREML2 TRPM8 UBASH3A VGLL2 VSTM1 WT1 ZNF683
